Gene lists read by software from the paper's tables and supplementary files (Rummagene). Names were converted to human gene symbols, whatever the organism studied; row order is not kept.

Genes (2277): A2M ABAT ABCA1 ABCA7 ABCA8 ABCB5 ABCD3 ABCG1 ABHD13 ABHD17B ABI2 ABI3BP ABRACL ABRAXAS1 ABTB3 ACADL ACAP1 ACKR1 ACKR3 ACKR4 ACOT11 ACOX2 ACP3 ACP5 ACRBP ACSL5 ACSL6 ACSM5 ACSS3 ACTA2 ACTC1 ACTG2 ACTN1 ACTN2 ACTN4 ACVRL1 ADA ADAM9 ADAMDEC1 ADAMTS1 ADAMTS15 ADAMTS2 ADAMTS3 ADAMTS8 ADAMTS9 ADAMTSL1 ADAMTSL3 ADCY2 ADCY6 ADD3 ADGRA2 ADGRB3 ADGRE1 ADGRE3 ADGRF5 ADGRG1 ADGRG5 ADGRL2 ADGRL3 ADGRL4 ADH1A ADH1B ADIRF ADORA3 ADPRM ADRA2A ADRB2 ADSS1 AEBP1 AFAP1L1 AFF3 AGMAT AGT AGTPBP1 AHI1 AHNAK2 AIF1L AIG1 AJUBA AK4 AKAP12 AKAP19 AKAP7 AKAP8L AKIP1 AKNA AKR1C1 AKR1C2 ALCAM ALDH1A2 ALDH1A3 ALDH1B1 ALDH1L2 ALDH7A1 ALOX12 ALPK3 ALPL AMOTL1 AMOTL2 ANAPC16 ANGPT1 ANGPT2 ANGPTL1 ANGPTL2 ANK2 ANKRD13D ANKRD29 ANKRD44 ANKRD55 ANKRD6 ANO1 ANOS1 ANP32A ANTXR1 ANXA2R AOAH AOC3 AOPEP AOX1 APAF1 APBA1 APBA2 APBB1IP APBB2 APLNR APOB APOBEC3A APOBEC3A_B APOBEC3C APOBEC3F APOBEC3G APOC1 APOC2 APOC4 APOE APOL6 APOLD1 AQP1 AQP3 AR ARAP2 ARHGAP15 ARHGAP19 ARHGAP21 ARHGAP22 ARHGAP23 ARHGAP25 ARHGAP29 ARHGAP30 ARHGAP45 ARHGAP9 ARHGEF10 ARHGEF10L ARHGEF17 ARHGEF18 ARHGEF26 ARHGEF28 ARHGEF3 ARHGEF37 ARID3A ARID4B ARK2C ARL11 ARMC9 ARMCX1 ARMCX2 ARMH1 ARNT2 ARSJ ART4 ASAP2 ASB12 ASCL2 ASF1A ASGR1 ASGR2 ASPH ASPHD2 ASPN ASS1 ATF3 ATF7IP2 ATG16L2 ATP1A2 ATP1B1 ATP23 ATP2A3 ATP6V0D2 ATP8A1 ATP8B1 ATP9A ATXN7 ATXN7L3B AXL B3GALNT1 B4GALT6 BACE2 BACH2 BAG1 BAMBI BANK1 BCAM BCAR3 BCAT1 BCL10 BCL11A BCL11B BEND2 BEX2 BGN BHLHE41 BHMT2 BICC1 BICDL1 BID BIN2 BIRC3 BLK BMAL1 BMP2 BMPR1A BMPR1B BMPR2 BMX BPI BRINP1 BST1 BTBD19 BTG1 BTLA BTN3A1 BTN3A2 BTN3A3 BUB3 C11orf21 C11orf96 C14orf132 C16orf54 C1QA C1QB C1QC C1QTNF1 C1QTNF2 C1QTNF5 C1QTNF7 C1R C1S C1orf198 C1orf54 C21orf91 C2CD2 C3 C3orf70 C4A C4B C4B_2 C5orf46 C5orf63 C7 C8orf34 C8orf88 C9orf72 CA12 CABLES1 CABP5 CACHD1 CACNA1C CACNA1I CACNA2D1 CACNA2D3 CADPS2 CALCRL CALD1 CALHM5 CALHM6 CALU CAMK4 CAMSAP2 CAP2 CARD10 CARD16 CARD8 CARMIL1 CASKIN2 CASP1 CASP2 CASP8 CASQ2 CAV1 CAV2 CAVIN1 CAVIN2 CAVIN3 CBFA2T3 CBLL1 CC2D2A CCDC102B CCDC3 CCDC68 CCDC69 CCDC8 CCDC80 CCDC88C CCL14 CCL18 CCL19 CCL2 CCL28 CCL5 CCL7 CCL8 CCN1 CCN2 CCN4 CCN5 CCND1 CCND3 CCNL1 CCR2 CCR6 CCR7 CCSER2 CD101 CD109 CD160 CD163L1 CD19 CD1C CD1D CD2 CD200 CD226 CD244 CD247 CD27 CD276 CD300LF CD34 CD3D CD3G CD48 CD5 CD52 CD53 CD59 CD6 CD69 CD7 CD79B CD80 CD8A CD8B CD9 CD96 CDA CDC40 CDC42 CDC42BPB CDC42EP1 CDC42EP5 CDC42SE2 CDC50B CDH11 CDH13 CDH2 CDH5 CDK5R1 CDKN1C CDKN2A CDKN2D CDO1 CDR2L CEACAM21 CELF2 CEMIP CEP112 CEP78 CEP85L CERCAM CFAP96 CFB CFH CFHR1 CFHR2 CFI CFL2 CFP CGNL1 CH25H CHD1 CHD2 CHI3L1 CHIT1 CHST1 CHST2 CHST3 CHSY3 CIART CIBAR1 CISH CKMT2 CLDN1 CLDN11 CLDN12 CLDN22 CLEC12A CLEC12B CLEC14A CLEC1B CLEC2B CLEC2D CLEC3B CLEC4A CLEC4C CLEC4D CLEC4E CLEC5A CLEC7A CLIC3 CLIC4 CLIC6 CLIP3 CLMP CLU CMBL CMC1 CMKLR2 CMTM2 CMTM5 CNIH3 CNKSR3 CNN1 CNN3 CNOT12 CNOT6L CNOT8 CNPY3 CNRIP1 CNTN3 CNTN4 CNTNAP3 CNTNAP3B CNTRL COL11A1 COL12A1 COL13A1 COL14A1 COL15A1 COL16A1 COL18A1 COL1A1 COL1A2 COL21A1 COL24A1 COL27A1 COL3A1 COL4A1 COL4A2 COL4A4 COL4A5 COL5A1 COL5A2 COL6A1 COL6A2 COL6A3 COL8A1 COL8A2 COLEC12 COMP COPRS COPZ2 CORO1A COTL1 COX7A1 COX7B COXFA4L2 COXFA4L3 CP CPE CPED1 CPNE4 CPPED1 CPT1B CPXM2 CR2 CRACR2A CRIM1 CRIP2 CRISPLD1 CRISPLD2 CRLF1 CRLF3 CRTAC1 CRTAM CRYAB CSF1 CSPG4 CSRNP3 CSRP1 CSRP2 CST6 CST7 CSTA CTC1 CTHRC1 CTLA4 CTNND1 CTSB CTSD CTSK CTSL CTSS CTSW CTTN CTTNBP2NL CX3CL1 CX3CR1 CXADR CXCL12 CXCL9 CXorf38 CXorf65 CYB5R2 CYBA CYBB CYBRD1 CYFIP2 CYGB CYLD CYP26B1 CYP27B1 CYP4X1 CYP7B1 CYRIA CYRIB CYS1 CYSLTR1 CYSTM1 CYTH1 CYTIP CYTL1 CYYR1 DAAM1 DAAM2 DAB1 DAB2 DAB2IP DACT1 DACT3 DAPP1 DBF4 DBNDD2 DCBLD2 DCHS1 DCK DCLK1 DCN DCP2 DCSTAMP DCUN1D1 DDAH1 DDIT4L DDR2 DEF6 DENND2B DENND2D DENND6B DEPP1 DEPTOR DGKH DIO2 DIP2C DIXDC1 DKK3 DLC1 DLX1 DLX2 DMAC2L DMD DNAJB4 DNAJC12 DNALI1 DNMT1 DOCK1 DOCK2 DOCK4 DOCK6 DOCK8 DOK4 DOK5 DPT DPYSL3 DRC2 DSEL DSP DST DSTN DTNA DUSP2 DYNC1I1 DZIP1 E2F5 EBF1 ECM1 ECM2 ECRG4 ECSCR EDIL3 EDN1 EDNRA EDNRB EFEMP1 EFEMP2 EFHC2 EFHD1 EFHD2 EFNA5 EFNB2 EFS EGF EGFLAM EGFR EGLN3 EGR1 EGR2 EGR3 EHD1 EHD2 EIF1 EIF3H EIF4E3 ELF4 ELL2 ELN ELOVL7 EMB EMC3 EMCN EMILIN1 EML1 EMP1 EMP2 ENAH ENG ENPP1 ENPP2 EOGT EOMES EPAS1 EPB41 EPB41L1 EPB41L2 EPC1 EPDR1 EPHA3 EPHX1 EPS8 ERBB4 ERG ERICH1 ERN1 ERRFI1 ESR1 ETS1 ETV1 ETV5 EVC EVI2A EVI2B EVL EWSR1 EXOSC7 EXT1 EYA2 EZR F3 F5 FABP3 FABP4 FABP5 FADS3 FAM107A FAM117B FAM133A FAM13C FAM149A FAM153A FAM169A FAM20A FAM20C FAM76B FAM78A FANCD2 FAP FARP1 FASLG FAT1 FAT3 FAT4 FBLIM1 FBLN1 FBLN2 FBLN5 FBN1 FBN2 FBXL13 FBXL16 FBXL2 FBXL22 FBXL7 FBXO17 FBXO32 FBXO5 FBXO6 FCAR FCGBP FCMR FCN1 FCRL1 FCRL2 FCRL3 FCRLA FERMT2 FEZ1 FGD3 FGD5 FGF1 FGF13 FGF18 FGF2 FGF7 FGFBP2 FGFR1 FGR FHIT FHL1 FHL2 FHL5 FHOD3 FIBIN FIGN FILIP1 FILIP1L FKBP10 FKBP7 FKBP9 FLI1 FLNC FLRT2 FLT1 FLT3LG FMO2 FMO3 FMOD FN1 FNBP1L FNDC1 FNIP2 FOLR2 FOXC1 FOXC2 FOXL1 FOXP2 FPR1 FPR2 FPR3 FRAT1 FRAT2 FRK FRMD3 FRMD4A FRMD6 FRY FRZB FSCN1 FST FSTL1 FUT7 FXN FXYD1 FZD4 FZD6 FZD7 FZD8 G2E3 GAB1 GABBR1 GABPA GAL GALNT15 GALNT18 GALNT3 GAP43 GAPT GAREM1 GARNL3 GAS1 GAS2L3 GAS6 GATA3 GATA6 GATC GATM GBP1 GBP4 GBP5 GCA GCH1 GDF10 GDF15 GDF7 GEM GFI1 GHR GIMAP1 GIMAP1-GIMAP5 GIMAP2 GIMAP4 GIMAP5 GIMAP6 GIMAP7 GIMAP8 GIT2 GJA1 GJA4 GJA5 GJA9 GJC1 GLCCI1 GLDN GLI3 GLIS2 GLIS3 GLRB GLT1D1 GLT8D2 GLYR1 GMCL2 GMFG GNA11 GNAI1 GNAZ GNG12 GNG2 GNLY GP1BB GP6 GPBAR1 GPC4 GPC6 GPLD1 GPM6B GPNMB GPR132 GPR161 GPR171 GPR173 GPR176 GPR18 GPR27 GPR34 GPR65 GPRC5A GPRC5B GPX3 GPX8 GRAP2 GRB10 GREM1 GRHL1 GRIA1 GRIA2 GRIK5 GSDME GSN GSTA4 GSTT2 GUCY1A1 GUCY1A2 GULP1 GXYLT2 GZMA GZMB GZMH GZMK GZMM H2AC11 H2AC12 H2AC13 H2AC15 H2AC16 H2AC17 H2AC18 H2AC19 H2AC6 H2AC8 H2BC11 H2BC12 H2BC12L H2BC21 H2BC5 H2BC9 H3C1 H3C10 H3C11 H3C12 H3C2 H3C3 H3C4 H3C6 H3C7 H3C8 H4C8 HACD1 HACD4 HAL HAMP HAPLN1 HAUS5 HAUS6 HCFC1R1 HCST HDAC1 HDAC4 HEATR3 HECTD2 HECW2 HEMGN HEPH HES1 HEY1 HEY2 HEYL HGD HINT1 HIVEP3 HLA-E HLA-F HLA-G HMCN1 HMGB2 HOOK1 HOPX HOXA2 HOXA3 HOXB7 HP HPGDS HPR HRCT1 HRH1 HS3ST1 HS3ST2 HS3ST3A1 HS3ST3B1 HSD11B1 HSD17B14 HSD3B7 HSH2D HSPA12A HSPA1L HSPA2 HSPA4L HSPB1 HSPB6 HSPB7 HSPB8 HSPG2 HTR2A HTR2B HTRA1 HTRA4 IBSP ICAM2 ICAM3 ICAM4 ICOS ID1 ID3 ID4 IFI27 IFITM1 IFITM10 IFITM2 IFNG IGF1 IGF2 IGF2BP3 IGFBP1 IGFBP2 IGFBP3 IGFBP4 IGFBP6 IGFBP7 IGFBPL1 IGFLR1 IGH IGSF21 IKZF1 IL10RA IL12RB1 IL13RA2 IL16 IL17RA IL18R1 IL18RAP IL1R1 IL23A IL27RA IL2RB IL33 IL6R IL7R IMPA2 ING3 INHBA INHBB INMT INPP4A INPP4B INS-IGF2 INSM1 INTU IPCEF1 IQCJ-SCHIP1 IQCK IQGAP3 IRAG2 IREB2 IRF1 IRX3 ISG20 ISLR ITGA1 ITGA10 ITGA11 ITGA2 ITGA3 ITGA4 ITGA7 ITGA8 ITGA9 ITGAL ITGAV ITGB5 ITGB8 ITGBL1 ITIH3 ITIH5 ITK ITLN1 ITM2A ITPKB ITPRIPL1 ITPRIPL2 ITSN1 JAG1 JAKMIP1 JAM2 JAML JCAD JPH2 JUN JUP KALRN KANK1 KANK2 KAZN KBTBD11 KBTBD2 KCNA3 KCNA5 KCNAB1 KCNE3 KCNE4 KCNJ3 KCNJ5 KCNJ8 KCNK3 KCNMB1 KCNS3 KCNT2 KDELR3 KDM4C KDR KHDRBS3 KIAA1217 KIAA1671 KIF21A KIF21B KIF2A KIR2DL2 KIR2DL3 KIR2DS2 KIR3DL1 KIR3DL2 KIR3DS1 KIRREL1 KITLG KLF15 KLF2 KLHDC8B KLHL13 KLHL29 KLRB1 KLRC1 KLRC2 KLRC3 KLRC4 KLRC4-KLRK1 KLRD1 KLRF1 KLRG1 KLRK1 KMT2A KPNA5 KRT14 KRT17 KRT18 KRT7 LAMA2 LAMA4 LAMA5 LAMB1 LAMB2 LAMC1 LAPTM4B LARP6 LAT LAX1 LAYN LBR LCK LCN2 LCP2 LDB2 LDB3 LDLRAP1 LEF1 LEFTY1 LEFTY2 LEPROTL1 LFNG LGALS12 LGALS2 LGALS3BP LGMN LHFPL2 LHFPL6 LIFR LILRA1 LILRA2 LILRA3 LILRA5 LILRB2 LILRB5 LIMCH1 LIME1 LIMS2 LIN7A LINS1 LMCD1 LMNA LMO3 LMOD1 LNX1 LOX LOXL1 LOXL2 LOXL4 LPL LPP LRCH2 LRIG3 LRP11 LRP12 LRP5 LRP6 LRRC15 LRRC17 LRRC32 LRRC49 LRRC4C LRRK2 LST1 LTB LTB4R LTBP1 LTBP2 LTBP4 LUM LURAP1L LY6G6D LY6G6F LY9 LYAR LYN LYST LYVE1 MAB21L2 MACC1 MAD1L1 MAFF MAGI1 MAGI2 MAL MALL MALT1 MAMDC2 MANEA MANSC1 MAOA MAOB MAP1B MAP2 MAP2K6 MAP3K1 MAP3K20 MAP3K7CL MAP4K1 MAPK1 MARVELD1 MASP1 MAT2B MATN2 MAX MBLAC2 MBNL3 MCAM MCC MCEMP1 MCOLN3 MCTP2 MCUB ME1 MECOM MED30 MEDAG MEGF9 MEIS2 MEOX2 MERTK MET METTL21A METTL9 MEX3C MFAP2 MFAP4 MFAP5 MFGE8 MFNG MFRP MGAT4A MGP MICAL2 MICALL2 MICB MICOS10-NBL1 MID1 MIS18BP1 MITD1 MITF MKX MMD MMP11 MMP12 MMP14 MMP16 MMP19 MMP2 MMP7 MMP8 MMP9 MMRN2 MN1 MNDA MOCOS MOCS1 MPDZ MPEG1 MPP7 MPPED2 MRAP2 MRAS MRC1 MRC2 MRGPRF MRO MRPS30 MS4A1 MSI2 MSL3 MSN MSR1 MSRB3 MSX1 MT1M MTCL1 MTCL2 MTF2 MTHFD1L MTSS2 MTUS1 MTUS2 MXRA5 MXRA7 MXRA8 MYB MYBL1 MYC MYCBP MYCL MYH10 MYH11 MYL9 MYLK MYO10 MYO1B MYO1C MYO1D MYO1F MYO1G MYO5B MYOCD MYOF MYOZ1 MYOZ2 NAAA NACAD NADK NALCN NAV1 NAV2 NBEAL1 NBL1 NCAM1 NCF1 NCF2 NCKAP1 NCKAP1L NCOR2 NCR1 NCR3 NDN NEFL NEGR1 NELL2 NES NET1 NEURL1B NFASC NFATC3 NFE2 NFIB NFIC NFIX NHERF1 NHS NIBAN3 NID2 NIN NIPBL NKG7 NLRC3 NLRC5 NLRP1 NLRP12 NLRP3 NME7 NME8 NNMT NOSIP NOTCH3 NOX4 NPAT NPNT NPR1 NPR2 NPTX2 NPY1R NQO1 NR1H3 NR2F2 NRG1 NRGN NRIP3 NRK NRN1 NRP1 NRP2 NRXN3 NSD3 NSG1 NT5C3A NT5DC2 NT5E NTM NTN1 NTN4 NTRK2 NTRK3 NUAK1 NUAK2 NUP210 NUPR1 NXN NXPE3 NXPH3 NXT2 NYNRIN OAS1 OAS2 OBSL1 OCA2 OGN OGT OLFML1 OLFML2B OLFML3 OLIG1 OLR1 OMA1 OMD ORAI2 ORC5 OSBPL1A OSMR OSR1 OTOA OTULINL OXNAD1 P2RX5 P2RY10 P2RY13 P2RY14 P2RY6 P2RY8 P3H2 P4HA2 P4HA3 PABPC1 PADI4 PAG1 PAK1 PAK2 PAK3 PALLD PALMD PAM PAPLN PAPOLG PAPPA PAPSS2 PAQR5 PARD3B PARM1 PARP15 PARP8 PARVA PASK PATL2 PAWR PAX5 PBX1 PCDH10 PCDH17 PCDH18 PCDH7 PCDHA1 PCDHA10 PCDHA11 PCDHA12 PCDHA13 PCDHA2 PCDHA3 PCDHA4 PCDHA5 PCDHA6 PCDHA7 PCDHA8 PCDHA9 PCDHAC1 PCDHAC2 PCDHB10 PCDHB14 PCDHB16 PCDHB4 PCDHB5 PCDHB7 PCDHB9 PCDHGA1 PCDHGA10 PCDHGA11 PCDHGA12 PCDHGA2 PCDHGA3 PCDHGA4 PCDHGA5 PCDHGA6 PCDHGA7 PCDHGA8 PCDHGA9 PCDHGB1 PCDHGB2 PCDHGB3 PCDHGB4 PCDHGB5 PCDHGB6 PCDHGB7 PCDHGC3 PCDHGC4 PCDHGC5 PCGF2 PCIF1 PCOLCE PCOLCE2 PDCD4 PDE1A PDE3A PDE3B PDE4D PDE4DIP PDE5A PDE7A PDE8B PDGFA PDGFD PDGFRA PDGFRB PDGFRL PDLIM3 PDLIM4 PDLIM5 PDLIM7 PDPN PDZRN3 PDZRN4 PEG3 PEX1 PF4 PF4V1 PFN2 PGAP4 PGBD5 PGF PGM5 PGR PHF11 PHF20 PHF20L1 PHKA1 PHLDA1 PHLDA2 PHLDA3 PHLDB1 PHLDB2 PIEZO2 PIK3CD PIK3CG PIK3R5 PIP4K2A PIR PITPNC1 PKD2 PKDCC PKIA PKNOX2 PLA1A PLA2G4C PLA2G5 PLA2R1 PLAAT1 PLAAT4 PLAC8 PLAC9 PLAT PLAU PLBD1 PLCB1 PLCB4 PLCE1 PLCL2 PLCXD2 PLD3 PLEKHA4 PLEKHH2 PLK2 PLN PLOD2 PLPP1 PLPP3 PLPP4 PLS3 PLSCR4 PLTP PLVAP PLXNA1 PLXNA2 PMAIP1 PMEPA1 PMP22 PNMA2 PNMA8A PODN PODXL POGLUT2 POLR3E POPDC1 POSTN PPARG PPBP PPFIA2 PPIC PPL PPP1R14A PPP1R16B PPP1R3C PPP2R3A PPP2R5C PRAM1 PRDM16 PRDM6 PRELID3A PRELP PRF1 PRICKLE2 PRKAA2 PRKAR2B PRKCB PRKCH PRKCQ PRKD1 PRKG1 PROCR PROK2 PROM1 PROS1 PRR16 PRRG1 PRRG4 PRRX1 PRSS23 PRSS35 PRUNE2 PRXL2A PSD3 PSD4 PSMA5 PSMB10 PSMB8 PSMB9 PSTPIP1 PSTPIP2 PTBP3 PTGDR PTGER2 PTGER3 PTGFRN PTGIS PTGR1 PTK2 PTMS PTN PTPN14 PTPN21 PTPN3 PTPN4 PTPN6 PTPRB PTPRC PTPRCAP PTPRD PTPRF PTPRG PTPRK PTPRM PVALB PVRIG PXDC1 PXDN PYHIN1 PYM1 QPCT QRSL1 RAB11FIP4 RAB13 RAB23 RAB24 RAB27A RAB27B RAB33A RAB37 RAB39B RAB3D RAB42 RAB4B RAB7B RABGAP1L RAC2 RADX RAI14 RAI2 RALGPS2 RAMP3 RAP1B RAP1GAP2 RAP2C RAPGEF5 RAPH1 RARRES1 RARRES2 RASA2 RASAL2 RASGEF1A RASGRP1 RASGRP2 RASL11B RASL12 RASSF5 RASSF8 RAVER2 RBBP6 RBFOX2 RBM18 RBM20 RBM33 RBM34 RBM38 RBM39 RBM48 RBMS3 RBP1 RBP4 RBP7 RBPMS RCAN2 RCAN3 RCHY1 RCN1 RCN3 RCOR1 RCSD1 REEP1 REL RERG RERGL RFLNA RFLNB RGL1 RGL4 RGN RGS14 RGS18 RGS19 RGS4 RGS5 RHBDF1 RHOF RHOH RHOJ RHOT1 RILPL1 RIMKLB RIPOR2 RLIM RLN2 RNASE1 RNASE2 RND3 RNF103 RNF125 RNF138 RNF150 RNF157 RNF166 RNF180 RNF217 RNF44 ROBO1 ROBO2 ROBO4 ROR1 RPL35A RPS6KA1 RPS6KA2 RPS6KA3 RPS6KA6 RRAD RSPO3 RTP4 RUNX1T1 RUNX3 RYR2 S100A12 S100A16 S100A9 S100Z S1PR1 S1PR5 SAA1 SAA2 SAMD3 SAMD4A SASH1 SASH3 SATB1 SBK1 SBSPON SCARA3 SCD SCG2 SCG5 SCHIP1 SCIN SCLT1 SCML4 SCRG1 SCUBE3 SDC2 SDC3 SDC4 SDHAF3 SDS SELENBP1 SELENOM SELENOP SELL SELPLG SEMA3C SEMA4D SEMA5A SEMA6D SEPTIN1 SEPTIN10 SEPTIN11 SEPTIN4 SEPTIN5 SEPTIN6 SEPTIN8 SEPTIN9 SERPINA1 SERPINA3 SERPINB1 SERPINB2 SERPINB9 SERPINE1 SERPINE2 SERPINF1 SERPING1 SERPINH1 SERTAD4 SFI1 SFRP1 SFRP2 SFRP4 SGCA SGCB SGCD SGCE SGCG SGIP1 SH2D1A SH2D1B SH2D2A SH2D3A SH2D3C SH3BGR SH3BP4 SH3D19 SH3PXD2A SH3PXD2B SH3RF1 SH3RF3 SHANK3 SHC4 SHE SHISA3 SHOX2 SHROOM3 SIDT1 SIGIRR SIGLEC10 SIK3 SIPA1L1 SIRPB1 SIT1 SIX1 SIX4 SKAP1 SKP2 SLA2 SLAIN1 SLAMF1 SLAMF6 SLAMF8 SLAMF9 SLC14A1 SLC16A4 SLC16A7 SLC1A1 SLC1A3 SLC22A3 SLC24A4 SLC25A20 SLC25A27 SLC25A40 SLC26A4 SLC28A3 SLC29A1 SLC2A10 SLC2A5 SLC38A1 SLC39A14 SLC41A2 SLC46A2 SLC47A1 SLC48A1 SLC6A1 SLC6A8 SLC7A2 SLCO2A1 SLCO2B1 SLCO4A1 SLCO4C1 SLFN13 SLFN5 SLIT2 SLIT3 SLPI SMAD6 SMAD9 SMARCA1 SMCHD1 SMIM10 SMOC2 SMTN SNAI2 SNAPC3 SNCAIP SNED1 SNRPN SNX20 SNX7 SOBP SOD3 SORBS1 SORBS2 SORL1 SOST SOX5 SOX7 SOX9 SP140 SP4 SPAG4 SPARC SPARCL1 SPAST SPATA13 SPATA18 SPATS2L SPEG SPINK1 SPIRE1 SPN SPOCD1 SPOCK1 SPOCK2 SPON2 SPRED1 SPRED2 SPRY1 SPRY2 SPRY4 SPSB1 SPTBN1 SPTLC2 SPX SRD5A1 SRGAP1 SRPX SRPX2 SS18L2 SSH2 SSPN ST6GAL2 STAP1 STARD13 STAT1 STAT4 STC1 STEAP1 STEAP2 STK10 STK17A STK17B STK26 STK38 STK39 STMP1 STON1 STOX2 STX11 STXBP1 STYX SUCNR1 SUGCT SULF1 SULT1A3 SULT1A4 SULT1C2 SUPT3H SUSD3 SUSD5 SVEP1 SYDE1 SYNC SYNM SYNPO SYNPO2 SYNRG SYS1 SYT12 SYTL1 TACC2 TAF8 TAFA1 TAFA5 TAGAP TAGLN TANC1 TAP2 TARP TBC1D1 TBC1D10C TBC1D16 TBC1D31 TBC1D8B TBX2 TBX21 TBX3 TC2N TCEAL2 TCEAL4 TCEAL7 TCEAL9 TCF4 TCF7 TCF7L1 TCIM TCL1A TDO2 TEAD1 TEAD2 TEAD3 TEK TENM1 TENT5B TESC TESPA1 TET3 TFAM TFAP2A TFPI TFPI2 TGFB1I1 TGFB2 TGFBR3 TGM2 THBD THBS2 THEMIS THEMIS2 THRB THSD4 THSD7A THY1 TIAM1 TIE1 TIGIT TIMP1 TIMP2 TIMP3 TIMP4 TIPE2 TIPE3 TJP1 TKT TKTL1 TLCD3A TLCD5 TLE4 TLR10 TLR8 TM4SF1 TM4SF18 TMC6 TMC8 TMEM116 TMEM119 TMEM130 TMEM154 TMEM156 TMEM170B TMEM178A TMEM200A TMEM231 TMEM237 TMEM35A TMEM37 TMEM40 TMEM45A TMEM47 TMEM51 TMEM71 TMEM98 TMPO TMT1B TMTC1 TNC TNFAIP8 TNFRSF11A TNFRSF11B TNFRSF12A TNFRSF1B TNFRSF21 TNFRSF25 TNFSF10 TNFSF8 TNIK TNS1 TNS2 TNS3 TNXB TOM1L1 TOX TPBG TPD52L1 TPH1 TPM2 TPSB2 TRA2B TRABD2A TRABD2B TRAF3IP3 TRAPPC13 TRAT1 TREM2 TREML1 TRERF1 TRIM47 TRIM52 TRIM58 TRIM59 TRIM6 TRIP10 TRIP6 TRMT9B TRPC1 TSC22D3 TSEN54 TSPAN12 TSPAN15 TSPAN32 TSPAN6 TSPAN7 TSTD1 TTC14 TTC16 TTC22 TTC23 TTC28 TTC32 TTC39C TTC8 TTC9 TTLL7 TUBB1 TUBB2A TUBB6 TUSC1 TUT7 TWIST1 TWIST2 TWSG1 TXK UACA UBASH3A UBD UBE2D1 UBE2D3 UBE2J1 UBE2QL1 UCHL1 UNC13B UNC5B UNC5C USP15 USP28 USP3 VASN VAT1 VAT1L VAV1 VAV3 VCAM1 VEGFC VGLL3 VIRMA VLDLR VNN2 VSIG1 VSIG10 VSIG4 VSIR VSTM1 VSTM4 VWF WFDC1 WFS1 WIPF1 WIPF3 WNT2B WWC2 WWTR1 XCL1 XCL2 XG YAP1 YME1L1 YPEL1 YWHAZ ZAP70 ZBED8 ZBP1 ZBTB1 ZBTB18 ZBTB2 ZBTB20 ZBTB24 ZBTB35 ZBTB44 ZBTB8A ZC3H12C ZC3H12D ZC3HAV1 ZCCHC7 ZFAND5 ZFHX3 ZFPM2 ZMYM5 ZNF101 ZNF112 ZNF217 ZNF273 ZNF277 ZNF385D ZNF415 ZNF423 ZNF430 ZNF462 ZNF467 ZNF471 ZNF503 ZNF532 ZNF600 ZNF618 ZNF675 ZNF704 ZNF708 ZNF721 ZNF75A ZNF792 ZNF831 ZNF91 ZNF92 ZNRF3
Column: 12920_2022_1259_MOESM5_ESM.xlsx-coexp_c0_8_p0_01-Unnamed_1
Caption: and 47 methylated DEGs. Meanwhile, we found that gamma-delta T cells were correlated with 1**5**  Additional file 5: Table S4. Correlation information between fraction of cell types and expression level of genes

Genes (10): CD8A COL1A1 EGFR ETS1 FGF2 MYH10 PRKCB RGS5 THBS2 WNT2B
Column: 12920_2022_1259_MOESM6_ESM.xlsx-10_gene_in_DEG_coexp_cell_c0_8-Unnamed_1
Caption: NK cells, activated CD4 memory T cells, and gamma delta T cells (Additional file **6**)  Additional file 6: Table S5. Ten_genes correlated with immune cell types

Genes (11): CD8A COL1A1 EGFR ETS1 FGF2 GAPDH MYH10 PRKCB RGS5 THBS2 WNT2B
Column: 12920_2022_1259_MOESM3_ESM.docx-0-Gene
Caption: was conducted using TB Green Fast qPCR Mix (Takara) and specific primers (Additional file **3**)  Additional file 3: Table S2. Primer table for RT-qPCR experiment

Genes (218): ABTB3 ADAMTSL3 AFF3 AKAP19 ALCAM ALPK3 AOPEP ARAP2 ARHGEF10 ARHGEF10L ART4 ASCL2 ATP8B1 BACH2 BAMBI BCAR3 BHLHE41 BMPR1A C1QTNF7 CA12 CABLES1 CACNA2D3 CALD1 CASKIN2 CBFA2T3 CCDC80 CCN4 CD244 CD59 CD8A CD96 CDH5 CDO1 CLIC4 CNKSR3 COL1A1 COL27A1 COL4A1 COL5A1 CTTN CX3CL1 CYB5R2 CYYR1 DAAM1 DAAM2 DAB2IP DIP2C DOCK1 DOCK4 DPT EFNB2 EGFR EML1 EMP2 ENPP1 EPB41L2 ETS1 EXT1 FBLN1 FBN2 FBXL13 FBXO32 FERMT2 FEZ1 FGF18 FGF2 FHIT FILIP1 FILIP1L FLI1 FLNC FMNL2 FMO2 FYN GARNL3 GATA6 GDF10 GDF7 GEM GIT2 GLIS3 GNG12 GPRC5B GSDME HDAC4 HECTD2 HMCN1 HOXA2 HOXA3 HPR HSPG2 IFI27 IGFBP7 INPP4B IRAG1 ITGA2 ITGA9 ITGB5 KANK2 KCNMA1 KIAA1217 LGMN LHFPL2 LMCD1 LMNA LMOD1 LOXL1 LOXL2 LPP LRRC17 LTBP2 LY9 MAD1L1 MAP1B MAT2B MCC MECOM MEIS2 MICAL2 MN1 MRC2 MRGPRF MSI2 MTSS2 MYH10 MYH11 MYO10 MYO1B MYOCD NAV1 NAV2 NEURL1B NFIX NHERF1 NIN NPR1 NR2F2 NTRK3 NUAK1 NXN OLFML2B OLFML3 OSR1 PAQR5 PBX1 PDE4D PDE7A PDE8B PDGFD PDGFRA PDGFRL PDLIM7 PIP4K2A PITPNC1 PKD2 PKNOX2 PLAAT1 PLAT PLK2 PMEPA1 PMP22 PPP1R12B PRDM16 PRDM6 PRKCB PRKCH PROS1 PRR5L PRRX1 PTGFRN PTK2 PXDN RAP1GAP2 RAPGEF5 RBM20 RBMS3 RGS5 ROR1 RORA SEMA5A SEPTIN9 SFRP1 SFRP4 SH3BGR SH3PXD2A SH3RF3 SHROOM3 SIDT1 SMOC2 SORBS1 SORL1 SPARCL1 SPATS2L SPOCK2 SPRY2 SSH2 STK39 SYNPO TACC2 TANC1 TEAD1 TET3 TFPI TGFBR3 THBS2 THSD4 TLE4 TNFRSF25 TNS1 TNXB TPD52 TPD52L1 VAT1L WIPF1 WNT2B ZBTB44 ZNF423 ZNRF3
Column: 12920_2022_1259_MOESM4_ESM.xlsx-GSE21545_DEG_geo2r_FC2_FDR0_01-Table_S3_The_detial_DNA_methylation_density_of_DMGs_All_PBMC_and_plaque_samples_were_shown_for_each_gene
Caption: genes (DMGs) between the 15A samples and 15 N samples (Fig. 1A, Additional file **4**)  Additional file 4: Table S3. The detial DNA methylation density of DMGs. All PBMC and plaque samples were shown for each gene

Paper: PMC9082837
